Paper: PMC11261293
Source: Rummagene, which extracts columns of genes from supplementary tables. Genes are given as human symbols even where the study used another organism, and not in the table's order.

Column: main.nxml-Table_1-Uniprot_ID
Genes (13): ARF5, ARFGAP1, ARHGAP17, GAPVD1, GNL2, PALS2, RHOG, STX7, UBE3C, VPS18, VPS36, VPS4A, VPS4B

Column: mmc1.pdf-3-Cellular_locations
Genes (5): CA2, CCAR1, EDF1, GNAI2, TMEM109

Column: mmc1.pdf-88-Unnamed_3
Genes (8): AARSD1, BID, CWC22, EIF2B2, FKBP2, KCTD12, PCLO, POLD2

Column: mmc1.pdf-127-KRT5
Genes (11): ARPC5L, AS3MT, EXOSC4, GAR1, GNL1, IRF2BPL, NIFK, RAB27A, SEC63, TMEM205, WDR75

Column: mmc1.pdf-164-Unnamed_1
Genes (13): DCTD, DIMT1, DUSP3, IRF2BP2, KIF13B, MESD, MPC2, NIF3L1, RBM19, RTF1, SEC24D, SNTB2, SON

Column: mmc1.pdf-165-PALLD
Genes (11): AAMP, COL3A1, CWF19L1, KIFBP, MRPS28, NUCB1, PTPN23, RGS10, RMDN3, UBAP2, VPS36

Column: mmc1.pdf-200-HIGD1A
Genes (12): CBFB, CCNB1, CSNK1A1, HECTD1, ILKAP, MIPEP, MRPL46, NRDC, PITHD1, PRCP, SCYL1, SLC25A17

Column: mmc1.pdf-271-ZW10
Genes (11): COPS7B, DHX8, GINS1, NIT1, NT5C2, OSBPL8, PALMD, PIP5K1A, PPWD1, PVR, USP47

Column: mmc1.pdf-272-GCSH
Genes (13): ANLN, CNOT11, FARP1, GATAD2B, GRIPAP1, MAP2K4, NELFA, NF1, POLD3, SEPHS1, SEPTIN6, TRAF2, TRMT1

Column: mmc1.pdf-273-POLR2E
Genes (12): CHID1, FDXR, JMJD6, KRR1, NFATC2IP, NUSAP1, PALS2, SH3BP4, SYNM, TMEM245, TYMP, VPS18

Column: mmc1.pdf-309-SLC39A7
Genes (13): CCDC127, DNAJC2, ELP3, FAM114A2, GCFC2, MTR, MYO19, OGFOD1, SBF1, SETD3, THOC5, TRIP6, VIRMA

Column: mmc1.pdf-326-Unnamed_0
Genes (22): ABCB7, ABCD3, ABCE1, ANXA1, ANXA11, ANXA2, ANXA3, ANXA4, ANXA5, ANXA6, ANXA7, ARFGAP2, ARHGAP1, ARHGAP17, G3BP1, IQGAP1, NRAS, RAN, RANBP1, RANGAP1, RHEB, RHOT2

Column: mmc1.pdf-327-RAB7A
Genes (7): RAB10, RAB13, RAB14, RAB1A, RAB2A, RAB5B, RAB8A

Column: mmc1.pdf-329-IGF2BP3
Genes (9): ARFIP2, GRB2, HDGF, IGF2BP1, MYDGF, OGFR, SAR1A, SAR1B, SULT1A1
